Paper: PMC12012447
Gene lists read by software from the paper's tables and supplementary files (Rummagene). Names were converted to human gene symbols, whatever the organism studied; row order is not kept.

Column: ltaf006.nxml-Table_1-Specificity
Genes (7): CD19 IL7R IL6R CD14 CD4 IL2RG CD8A
